Source: Rummagene, which extracts columns of genes from supplementary tables. Genes are given as human symbols even where the study used another organism, and not in the table's order.

Genes (18): ALK PIK3CA CTNNB1 PTEN TP53 KRAS HRAS MAP2K1 NF1 MET CDKN2A GNAQ BRAF ROS1 NRAS ARID2 TERT KIT
Column: v1.xml-Table_1-Gene

Genes (16): SF3B1 GNA11 RB1 TERT MET ERBB4 CTNNB1 NRAS PIK3CA PTEN ROS1 CDKN2A BRAF KIT NF1 TP53
Column: v1.xml-Table_3-Gene

Genes (12): TP53 BRAF KRAS PIK3CA TERT NF1 KIT ARID2 CTNNB1 PTEN MET NRAS
Column: v1.xml-Table_4-Gene

Genes (8): ROS1 TERT CTNNB1 KIT NF1 NRAS PIK3CA BRAF
Column: v1.xml-Table_5-Gene

Genes (5): CDKN2A NRAS BRAF PTEN TP53
Column: 40257_2026_1031_MOESM2_ESM.pdf-15-Gene

Genes (9): ARID2 NF1 KIT TERT NRAS BRAF ROS1 TP53 PIK3CA
Column: 40257_2026_1031_MOESM2_ESM.pdf-30-Unnamed_0

Genes (9): ALK MET CTNNB1 HRAS MAP2K1 PTEN KRAS NRAS GNAQ
Column: 40257_2026_1031_MOESM2_ESM.pdf-31-Unnamed_0

Genes (5): CDKN2A TP53 BRAF NRAS NF1
Column: 40257_2026_1031_MOESM2_ESM.pdf-33-Unnamed_0

Genes (19): KIT NRAS BRAF IDH1 NF1 ARID2 RB1 PPP6C RAC1 CTNNB1 HRAS ROS1 PTEN GNA11 CDKN2A KRAS PIK3CA MAP2K1 TP53
Column: 40257_2026_1031_MOESM2_ESM.pdf-34-Gene

Genes (28): CSMD3 RPL14 FPGT PIK3CA SETD2 MUC4 ELOC DNHD1 AP5M1 MTOR LMAN2L BAP1 MSGN1 KRT32 KEAP1 VHL MLLT10 M6PR ZNF536 NLRP12 TP53 VMO1 PBRM1 OR4C13 GRB7 KCNMA1 YIPF3 TET2
Column: 40257_2026_1031_MOESM3_ESM.xlsx-sato_2013-Gene

Genes (14): MTOR ELOC BAP1 TSC1 KDM5C VHL CSMD3 ARID1A PBRM1 TSC2 PTEN PIK3CA TP53 SETD2
Column: 40257_2026_1031_MOESM3_ESM.xlsx-Ginger_2012-Unnamed_0; 40257_2026_1031_MOESM3_ESM.xlsx-Warsow_2018-Unnamed_0

Genes (22): ELOC TSC2 TSC1 MUC4 BAP1 CSMD3 PBRM1 ERBB3 ARID1A ABCA1 VHL ROS1 UGT1A1 SETD2 TP53 TET2 NF2 PIK3CA PTEN MTOR KDM5C TNN
Column: 40257_2026_1031_MOESM3_ESM.xlsx-Sheet2-Unnamed_1

Paper: PMC13578081
